Paper: PMC8547816
Gene lists read by software from the paper's tables and supplementary files (Rummagene). Names were converted to human gene symbols, whatever the organism studied; row order is not kept.

Column: main.nxml--Cytokine_Strom_Gene
Caption: SPI1, STAT1, STAT3, VDR, XBP1, ZFP36, ZNF300 commonly regulated the transcription of 16 CRIEGs (**Table 2**)  List of Cytokine Strom genes, transcription factors and common targeting microRNAsAHRCEBPACREMDDIT3E2F1EGR1EP300ESR1ETS2FOXP3HDAC1HDAC2HSF1IRF1JUNKLF4NFAT5NFKB1NFKBIANR1I2RELRELARUNX1SIRT1SP1SPI1STAT1STAT3VDRXBP1ZFP36ZNF300
Genes (8): IL7, CCL2, CXCL10, TNF, JAK2, CXCL8, CCL4, IL6

Column: main.nxml--Unnamed_3
Genes (24): E2F1, HDAC1, ESR1, REL, HDAC2, EGR1, STAT1, IRF1, NFKB1, EP300, DDIT3, AHR, CREM, RUNX1, ZFP36, KLF4, NFAT5, SIRT1, SP100, JUN, ETS2, SP140L, NFKBIA, XBP1

Column: main.nxml--Cytokine_Gene; mmc1.docx-0-Symbol
Genes (16): IL6, CXCL10, JAK2, IL2, CCL2, IL9, IL7, IL10, CCL3, IL1B, IL17A, CXCL8, CCL4, CSF2, TNF, CSF3

Column: main.nxml--Transcription_Factor
Genes (32): NFKB1, CREM, CEBPA, HDAC1, XBP1, REL, ESR1, AHR, HSF1, RUNX1, ZFP36, HDAC2, JUN, EP300, SP1, STAT3, NFAT5, ZNF300, VDR, SIRT1, ETS2, E2F1, FOXP3, RELA, NFKBIA, NR1I2, IRF1, STAT1, DDIT3, KLF4, EGR1, SPI1

Column: mmc1.docx-0-Gene_Symbol
Caption: Supplementary material
Genes (12): IL17A, IL10, IL9, IFNG, TNF, CCL4, IL7, IL2, CCL3, CCL2, IL6, CXCL10

Column: mmc1.docx-1-CRIEGs
Caption: Supplementary material
Genes (12): TNF, IL10, CCL3, CSF2, IL2, IL17A, CXCL10, CXCL8, IL1B, JAK2, CCL4, IL6

Column: mmc1.docx-1-Transcription_Factor_regulating_CRIEGs_expression
Caption: Supplementary material
Genes (100): VDR, RBPJ, ZMYND11, ZNF300, ILF2, RORC, POU2F1, FLI1, EGR2, MSC, NFAT5, TBP, OTX2, NR1I2, NR4A2, SATB1, HDAC4, SP1, DEK, SPI1, BRCA1, EP300, XBP1, IRF7, CREBBP, ELF4, FOXO1, REL, IKBKB, PPARA, NFKBIA, ZFP36, EGR1, FOXK2, ETS2, CREM, GBX2, HDAC1, LRRFIP1, MYC, ATF4, NFIC, ETS1, NFKB1, HDAC3, SFPQ, YY1, KAT5, ERG, NFE2L2, KLF4, IRF3, IRF5, PGR, HDAC11, ATF2, TOB1, RELA, HSF1, ESR1, HMGA1, PREB, CREB1, APEX1, NFIL3, NR4A1, DDIT3, STAT2, JUNB, SIRT1, HDAC2, PARP1, ING4, CTCF, AHR, CEBPD, CEBPA, ATF1, ETV4, GATA3, FOS, KLF2, FOSB, ILF3, JUN, IRF8, STAT1, JUND, IRF1, NFATC1, SUGP1, BACH2, TBX21, RUNX1, FOXP3, STAT3, CEBPB, STAT6, HMGB2, E2F1
